Paper: PMC12293052
Source: Rummagene, which extracts columns of genes from supplementary tables. Genes are given as human symbols even where the study used another organism, and not in the table's order.

Column: biomedicines-13-01717.nxml-Table_1-Protein
Genes (7): CCL20, CD40, CSF1, CXCL9, TGFA, TGFB1, TNFSF12

Column: biomedicines-13-01717.nxml-Table_2-Protein
Genes (5): ADA, CCL20, CCL25, CXCL10, TGFA
